Paper: PMC2631580
Source: Rummagene, which extracts columns of genes from supplementary tables. Genes are given as human symbols even where the study used another organism, and not in the table's order.

Column: 1471-2164-9-551-S1.xls-Table_S13-Unnamed_1
Caption: set of constitutive spliced exons. In total we predicted 8433 alternatively skipped exons and 8**1**  Additional file 1This file contains supporting tables: Table S1: Significant GO terms for top scoring alternatively-spliced genes. Table S2: Motifs found in alternative exons within 200 bp of the 5'SS. Table S3: Motifs found in alternative exons within 200 bp of the 3'SS. Table S4: Motifs found in alternative exons within 200 bp of the 5'SS and 3'SS. (weak splice site strength comparison). Table S5: Motifs found in constitutive exons within 200 bp of the 5'SS. Table S6: Motifs found in constitutive exons within 200 bp of the 3'SS. Table S7: Motifs found within 200 bp of the 5'SS of 3' introns flanking alternative exons. Table S8: Motifs found within 200 bp of the 3'SS of 5' introns flanking alternative exons. Table S9: Motifs found within 200 bp of the 5'SS of 3' introns flanking constitutive exons. Table S10: Motifs found within 200 bp of the 3'SS of 5' introns flanking constitutive exons. Table S11: Number of significant kmers in predicted exons and flanking introns and randomly selected exons and flanking introns. Table S12: Significant GO terms for genes with development-associated alternative splicing in brain. Table S13: List of exons predicted to undergo development-related AS. Table S14: Binding sites for SR proteins  Click here for file
Genes (15): ATM, ATP2C1, ATRX, DMD, FLNB, GTF2I, HERC2, ITSN1, MRE11, PARP1, RBM5, SF3B1, TPR, TSC2, UTRN
